Gene lists read by software from the paper's tables and supplementary files (Rummagene). Names were converted to human gene symbols, whatever the organism studied; row order is not kept.

Genes (4): C2, C3, C5, MASP2
Column: 13205_2020_Article_2464.nxml--Complement_components
Caption: cell surface receptors that can sensitize and counteract against both invading- (Stoermer and Morrison 20**1**)  Represents the complement components and their role in innate immunityC1C2C3C3aC3bC5C5aC5bC6, 7, 8, 9Factor BFactor DFactor HFactor IMASP-1MASP-2

Paper: PMC7571295
